Paper: PMC11752639
Source: Rummagene, which extracts columns of genes from supplementary tables. Genes are given as human symbols even where the study used another organism, and not in the table's order.

Column: sj-docx-1-jdr-10.1177_00220345241291533.docx-1-m6A_regulators
Genes (17): YTHDC1, WTAP, RBM15, YTHDF1, IGF2BP3, ALKBH5, FTO, YTHDC2, METTL16, METTL14, YTHDF3, YTHDF2, IGF2BP2, IGF2BP1, VIRMA, METTL3, ZC3H13
